Paper: PMC3735038
Gene lists read by software from the paper's tables and supplementary files (Rummagene). Names were converted to human gene symbols, whatever the organism studied; row order is not kept.

Column: tacg-6-053.nxml--Disease
Caption: Institute of Clinical Excellence. This review is limited to the well-known autosomal dominant conditions (**Table 1**)  Chromosomal location and implications of various dominant tumor predisposing conditionsFAPNF1NF2VHLMEN1MEN2aMEN2bGorlin syndromeCowdenPJSJPSLFSHDGCLynch syndromeBRCA1BRCA2
Genes (9): BRCA1, BRCA2, DSG2, FAP, MEN1, NF1, NF2, STK11, VHL
